Gene lists read by software from the paper's tables and supplementary files (Rummagene). Names were converted to human gene symbols, whatever the organism studied; row order is not kept.

Genes (6): ADAMTS9 CETP CFH CFI TGFBR1 VEGFA
Column: 41598_2020_Article_57747.nxml--Control; 41598_2020_Article_57747.nxml--Gene; 41598_2020_57747_MOESM1_ESM.docx-0-Gene; 41598_2020_57747_MOESM1_ESM.docx-1-Gene; 41598_2020_57747_MOESM1_ESM.docx-2-Gene; and 1 more
Caption: The summary of the above analyses was presented in Table **5**  Summary of the Results: Minor Allele Frequency for Each Single Nucleotide Polymorphism in Each Study Group with Paired Comparions by Age, Sex Adjusted AnalysisCSCIP−CFHADAMTS9CFIC2-CFBVEGFATGFBR1ARMS2-HTRA1CETP

Paper: PMC6985219
